Gene lists read by software from the paper's tables and supplementary files (Rummagene). Names were converted to human gene symbols, whatever the organism studied; row order is not kept.

Genes (121): RUVBL1, CSNK2A1, HNRNPA0, PPP1R9B, ADAR, MYCBP2, ARPC5, DDX1, NAV2, EWSR1, PTPN13, LMNB1, NPM1, EXOSC4, PHF10, ING3, DDX6, PPP1CC, ZNF143, PA2G4, SKIC8, SNRPF, USP39, TOX4, CMAS, RAI14, SSRP1, BRD2, EXOSC8, MBTD1, TOP2A, TRIOBP, PAWR, PSMD8, FUS, SF3A2, IGF2BP3, ARPC1A, CHD8, HNRNPUL1, RTCB, PABPC1, CHD7, PSIP1, HIP1, MORF4L1, LRP1, RBM15, MEN1, CSRP2, CPNE2, CHD6, PRKDC, HNRNPAB, CCNT1, IVNS1ABP, MDC1, TRRAP, EPC2, CDYL, EP400, ANKRD17, TTC5, ACTR2, FBL, EPC1, LRRFIP2, YEATS4, MBIP, SERBP1, DMAP1, UBTF, IGF2BP2, PIK3C2A, CEP350, BRD8, NAT10, GAR1, KPNA6, KPNA3, ZFR, ACTN4, KAT5, ZKSCAN8, TAGLN3, SRGAP2, FLII, NAB1, MCRS1, PICALM, TOP1, ACTR3, ZBTB35, SKIC2, IMPDH2, PARP1, CSNK2A2, PHF5A, AKAP13, KPNA1, IGF2BP1, CWF19L2, RBM14, NRF1, INTS12, VIM, MLH3, ZBTB9, DYNLL1, SKIC3, MYO1C, IPO9, LMO7, PALM2AKAP2, SSB, POLR2E, TRIP4, CSNK1D, MED23, KANSL1, PNKP
Column: mmc2.xlsx-Table_S1-Unnamed_1

Genes (69): ZC3H11A, CSNK2A2, SF3B4, BRD8, KPNA5, PNKP, BCOR, RBM25, EPHA2, ADAR, EP400, KPNB1, PPP1R12A, BRD2, TOP1, PALM2AKAP2, AP2A2, RPAP3, ZNHIT6, SUPT16H, PPP1R18, MTA2, ZBTB35, HNRNPD, CHD7, ERCC2, SRGAP1, SRSF4, POLR2B, NRF1, RUVBL2, KPNA1, HNRNPA3, TRRAP, ARPC1A, PHF10, HMG20A, SRGAP2, CHD6, DDX20, PRKDC, PPP1R9A, TAGLN3, CDCA2, MORF4L1, SERBP1, NUFIP2, PARP1, E4F1, ZMAT3, AP2M1, ING3, AP2A1, DMAP1, KPNA6, MRGBP, YEATS4, KPNA2, EPC1, SLIT2, PHF6, ZNF143, FBL, CHD8, TOP2B, ZBTB17, INTS10, AHCTF1, LEO1
Column: mmc3.xlsx-Table_S2-Unnamed_4

Paper: PMC11914185
